Gene lists read by software from the paper's tables and supplementary files (Rummagene). Names were converted to human gene symbols, whatever the organism studied; row order is not kept.

Genes (6): EGFR, PTEN, PIK3R3, VEGFA, HIF1AN, PTCH1
Column: JDB-15-955.nxml--Target_or_downstream_substances
Caption: Table **3**  The specific effects and mechanisms of various miRs on vascular ECsPTENVEGFA, ROCK1HIF1ANVEGFAEGFRPTCH1Wnt9b/β‐ cateninPIK3R3VE‐cadherin, Caveolin‐1

Paper: PMC10667630
